Paper: PMC11328832
Gene lists read by software from the paper's tables and supplementary files (Rummagene). Names were converted to human gene symbols, whatever the organism studied; row order is not kept.

Column: Table_1.docx-0-Gene
Genes (8): PDPN, SOST, GRIA1, YWHAZ, RPL13A, ALPL, BGLAP, COL1A1

Column: Table_2.xlsx-B_Signature_genes_expressed-Suppl_Table_2B_List_of_osteocyte_signature_genes_Youlten_et_al_2021_expressed_in_our_dataset
Genes (931): HOXB2, CLSTN1, COL3A1, EPHB3, SLC39A14, SNX7, IFT43, FAM20C, MXRA8, PLXNA2, YES1, PTGFRN, MPZ, SUSD5, ADAMTS17, SETBP1, EFNA4, PRTG, FOXC1, LAMA4, PLEKHA4, MST1R, PLCE1, COL1A2, ZC3H12B, ADAMTS2, ADAMTS9, SLC1A4, PLEKHG6, MUC1, SOX13, ARHGEF5, SLC4A3, HAND2, MSI1, ADAMTS14, CA12, SEMA6D, DCHS2, ELN, NR4A2, SLIT3, PTPRM, SFRP2, DLL4, BMP4, MECOM, MTMR11, MAGI1, NTN1, SLC2A10, EPHA2, ASPHD2, MYO16, TCAF1, C11orf96, SPSB1, TM4SF1, NDNF, LRP3, KIFC2, COL8A1, TBX3, PLA2R1, CLMP, ZNF385B, FARP1, IL17RC, P3H3, GJA1, CADPS2, SALL2, LRP4, EGR1, APLP1, HEY1, PTK2, CPZ, TGFB3, MCC, IRS1, BCAN, STC2, LIN7A, MAP4K3, SNRPN, CRTAP, BAMBI, PCSK5, C16orf89, PCDH12, AMT, CACNA1A, FAM149A, ENPP2, TRNP1, GABRB2, PDE7B, SEMA4C, FRMD6, MFAP2, TRIM46, SLITRK6, SMPD3, SCARF2, ACVR1, SYT12, SAMD5, P4HTM, DCLK1, TSPAN11, TSPAN18, KANK1, PCDHGB2, FNDC1, TAGLN, PXDN, AOC3, STARD13, FZD8, FBN2, KAZN, NAB2, NEO1, THBS3, RNF152, PRSS53, GPX8, HSPA12B, UBTD2, TSHZ2, PHLDA1, EXPH5, ARHGAP29, ZNF354C, FAP, CDH2, PLEKHG5, ANXA8L1, GALNT5, TG, EPHA3, CACNB3, SEPTIN4, MALL, WNT10B, TMEM45A, RHOBTB1, COLGALT2, KAZALD1, EGR3, MAP1A, ITGA11, ACTA2, MID2, VDR, COLEC12, CLEC11A, HOXA2, EBF2, PODXL, PCDHGA1, NFATC4, CSDC2, COMP, OLFML2A, SLC9B2, PPP4R4, CHSY3, FLVCR2, IBSP, SLC35F5, ARHGEF17, PLXNA3, PCDHGC5, DAAM2, NRBP2, SASH1, C1orf115, PCDH1, CPED1, FNDC4, ROR1, COL6A2, TGFB2, COL4A1, SH3RF3, COL18A1, KIAA1614, IGF2, FBXL16, DOCK9, EFNA3, PCDHGA11, PTK7, GALR2, SLC12A4, PTPRB, SHOX2, PMP22, SH3BP4, SERPINB8, FAT4, VCAN, AMOTL2, HECW2, MMP2, MYO1E, S1PR3, GPER1, MRGPRF, CACNA2D3, ROR2, RBMS3, SPRY4, NOG, COL8A2, CSRNP3, PCDHGA5, PCDHB15, PITPNM3, MICB, DPYSL3, SYBU, RBFOX2, NOX4, DACT3, GNG4, TAFA5, ARHGEF19, EMCN, SLC6A15, SNAI1, NRP2, SEMA3E, LTBP1, PRKD1, SEMA4G, FRMD3, CREB3L1, PHLDB2, COL2A1, BGN, ITGA3, WWC2, SCARA3, PCDH18, ZNF532, EMP2, LNX1, LOXL3, STC1, GPR88, PTPRZ1, KANK2, ZNF205, FLT1, FGF1, AUTS2, PAMR1, CCDC3, KIAA1549, COL4A2, FZD6, PPFIBP2, DNM1, CYB561, PCDHGA4, IER5L, SCRN1, TMIE, PCDH17, INTU, PTGIS, ANKRD29, GLT8D2, EFS, SLC6A7, SEMA3F, SOX18, NDRG1, ARHGEF25, PCOLCE, CCN4, DLC1, PARVA, LRRC15, COPZ2, NBEA, GRIK2, ANTXR1, F3, FAM78B, COL6A1, KCNE4, MYO1B, NFIB, LIX1L, PTPN14, LIF, PLCD1, RAPH1, IRX3, CKB, MEGF6, KIF6, SERPINH1, PCDHGB4, PLEKHA5, PREX2, ITGB8, SNCAIP, PCDHGB5, PACSIN1, HTR7, PCDHB16, ANKRD6, SERPINF1, CYGB, PCDHB10, DIXDC1, ECM2, PTPRS, SKIDA1, TUBB3, FAT1, ARNT2, SH3D19, FGFR1, CPT1C, FAM107A, FAM135A, GRIN2D, TRIL, PCDHGA2, NOTCH3, RNF182, OLFML3, PCSK6, CMTM4, TTC9, PCDHB11, FEZ1, C1QTNF7, ZNF423, TMEM44, CNN3, PDGFRL, CEP170B, PORCN, BMP2, ABI3BP, IRF2BPL, TANC1, PRRG3, DDR2, ITGBL1, SLC38A11, MEGF8, C17orf58, SHROOM1, PIEZO2, LDB2, PTH1R, POSTN, HSPG2, ASAP3, FAM167A, SEMA3D, LURAP1L, LPAR1, POFUT3, SSUH2, CAPN6, OGN, TLE2, LOXL2, ACAN, SPON1, FAT3, LGR4, ASIC3, MTMR7, BMP7, RAI14, FAM114A1, FAM171A1, NMNAT2, NXPH3, GLI2, PCDH7, ANGPT2, PCDHGB1, METRNL, PGF, DPYD, PDZD2, COL13A1, RARRES1, PTN, KCNT2, SOWAHB, TNFRSF19, FJX1, DUSP14, KCNK3, PCDHGA7, COL11A1, ITGA10, EGR2, DOK5, KCNK2, RHBDF1, GXYLT2, ALDH1A3, LAMC1, ID3, MMP16, FBLN2, KANK3, WNT5B, KIAA1671, APBB2, PCDHGA9, COL27A1, RTP3, TEAD4, ITGB4, HMCN1, PRKG2, IGSF3, RASL12, TNS2, HOXC4, ARFIP1, SLC36A2, PMEPA1, SHROOM3, INHBB, BNC2, TBX2, ZNF25, TMOD2, BMP3, FZD2, PCDHGA8, ADAM12, TSHZ3, PCGF2, SCUBE1, CEMIP, ADAMTS18, PYCR1, CCN2, EVC, FMOD, CD276, GLI1, WSCD1, CP, NAV3, PCDHB5, CCDC159, MTSS2, MAGED1, MACROH2A2, OSR1, TNC, SMAD6, SCN2A, FAXC, COX4I2, LTBP3, SATB2, SP6, SH3PXD2A, THBS2, ENPP1, LIMCH1, SEC16B, SRGAP1, RASAL2, WNT2B, MAP3K12, CDKN1A, PCDHGA3, PLS3, PDGFRA, CNTNAP1, PLOD2, ANKS6, PCDHGB6, RASGRF1, TEAD3, CTHRC1, LRP5, PER3, C1QTNF1, SLC12A8, PDGFRB, RAB15, EFNB1, FOXP2, ADARB1, COL1A1, RAMP2, LRIG3, GABRA3, DKK1, B3GNT9, NDRG4, LIPC, ARHGEF26, GGT7, LRRN1, CFAP70, PTPRG, HTRA1, FBLN7, SLIT2, IRX6, UNC5B, C12orf56, EPB41L4A, OR51E1, PRDM5, NAALADL2, SORCS2, ALPL, TMEM100, FAM13C, AFAP1L2, TUBG2, ARHGAP42, TMEM47, TNN, GPR173, LOXL4, PDGFD, TMEM200B, JAM3, LRRC17, ZFHX4, DLL1, ARHGEF10, MGP, MKX, C1QTNF6, AIF1L, MAGI2, GABRE, OSBPL5, ADAMTS15, OSTN, SPIN4, TSPAN12, DCBLD2, GNAO1, CGREF1, HOXB3, NPDC1, LIFR, YAP1, UST, SEMA5A, SLC2A13, OMD, ANO1, UBE2E2, FGD5, HOXD4, RHOC, LZTS2, PDE1A, GLIS2, EPCAM, IL17RD, PLEKHA6, KCNH1, GRB14, CD109, WNT5A, APLN, TIMP2, CYS1, ADM, CPE, PTGES3L, CRIM1, ZNF618, GDF7, SDC3, MTCL1, ZSWIM5, ISM1, UNC13B, RANBP3L, COL5A2, SYDE1, NHSL1, BCAR1, LMO7, FNDC3B, MAFF, ENAH, SYT6, PCDHB14, PHLDB1, PCDHB6, DCN, IGFBP3, EFNA2, CAV2, ARHGEF15, GJC1, SMARCA1, CDR2L, GPR153, FRK, TPBG, GPX7, LUM, PRRX1, TSKU, AJUBA, P4HA3, GDF10, PPFIBP1, IGSF1, LUZP1, FCRL2, LPAR3, FGFR3, KIAA1755, PDGFC, EPHB4, SYTL2, CHN1, PIANP, CHPF, CDH11, CACNA1C, PCDHGA12, TEAD2, COL5A1, EFNA1, ATP9A, ADAMTS4, TBX18, SDK2, ZNF521, SDC2, ENO2, EFEMP2, TIMP1, BCAR3, GRB10, SPOCK2, HEY2, VASN, LARP6, COL16A1, JAM2, PCDHGA6, PKD2, EFNA5, SRPX2, WTIP, WNT16, HIVEP3, CNRIP1, KDELR3, DCHS1, DNER, ZFR2, CRACDL, RASSF9, PALD1, MYH11, PLAT, HOXA10, CILP2, PLXNB1, FOXS1, PLA2G5, VSTM4, ROBO1, SOX7, S100B, FGF9, ADAMTS12, HUNK, BCL6B, CEP112, LDLRAD4, TCF7L1, EMILIN3, SGMS2, AHNAK2, B4GALT2, PWWP2B, WWTR1, MAP1B, FAM171A2, SH3PXD2B, NPNT, ID1, RCN3, COL6A3, DNAL1, HOXA9, GNAI1, RHBDL2, SULF1, GPRC5A, PLEKHG4, EVC2, BGLAP, KIFC3, BEGAIN, B4GALNT3, COL11A2, MNMIP1, PDPN, RGS5, CHRD, RIN1, COL12A1, CTSK, PLEKHH2, HOXC5, TNFRSF11B, SLC39A13, RAB34, FGF11, TNFAIP6, ZIC3, PDGFA, NGF, TANC2, CYP26B1, ANGPTL2, CSPG4, BICC1, SLC22A17, KIF7, CLIP3, FLRT2, PCDHGC3, GPX3, FKBP9, ROBO2, PRMT8, BAIAP2L2, SYT9, EFNB2, GJA3, SAMD12, TMEM151A, LGR6, P4HA2, FKBP7, NGEF, NPR2, NLGN1, PCDHGC4, C1QTNF5, MMP14, FZD3, COL23A1, DYNC1I1, RGS7BP, DOCK6, TIAM2, FIGN, IFT81, ARPIN, SOCS2, HES1, MEOX1, SCUBE2, CDO1, VPS37D, GLI3, EDIL3, BOC, SPP1, IGSF10, PTPRK, PRRT1, DSEL, LPIN3, CTTNBP2, ZNF827, UNC5C, PARD6G, BTBD3, PCDHGB7, MT3, FSCN1, EMP1, PHEX, ZFP37, PCDHGA10, TAMALIN, TWIST1, SEMA3B, MMP23B, FGD1, GRM4, RYK, CHIC1, INSIG2, LINGO1, EPAS1, TMTC2, ARHGEF28, DLX6, HHIPL1, CHAD, IQSEC2, EBF4, ETV4, PCDHB7, MSX1, STMN2, NRIP2, EPHA4, INSC, JAG1, NUMBL, CYBRD1, ENOX1, FIGNL2, NPTXR, CDC42EP1, TYRO3, CCN1, ENTPD3, USP53, RAPGEF4, TMEM132A, PLAGL1, FAM20A, RERG, GULP1, LOXL1, KCNK1, COL15A1, CCDC80, INHA, NOTUM, MMP13, STOX2, LOX, ARL4D, P3H4, TMEM119, HOMER2, SIX5, CCDC170, PTPRF, MAB21L2, EPS8L2, HTRA3, GAS1, ASPN, KANK4, NUPR1, SERPINE1, APBB1, FARP2, FKBP10, FAM171B, RHPN2, PRR15, FIBIN, FSTL4, P4HA1, CAV1, FBLN1, EPN2, NOS3, SCUBE3, MAMDC2, LAMA3, P3H1, FKBP14, GPC3, CNOT12, FOXC2, ZCCHC14, EFR3B, RFTN2, PLK2, TMEFF1, BMP1, DBN1, CAMK2N1, SEMA7A, CADM1, CREB5, SPARC, MAGEH1, PRRX2, CGNL1, GREB1L, SHANK1, ZBTB7C, ZNF462, ALDH1L2, ISLR, DZIP1L, HSPA12A, COL25A1, HSPA1A, CDC50B, CDK14, USP35, ENPP6, DLX5, ANGPT4, CC2D2A, SLC13A5, IRX5, NKD2, PTPN13, SERTAD4, SOX9, ETV1, SHE

Column: Table_2.xlsx-B_Signature_genes_expressed-Unnamed_1
Genes (933): TRNP1, ARHGAP29, TNFAIP6, NOTCH3, WNT5B, COL16A1, LRP3, PHLDB1, ANGPT4, NAALADL2, FAM171A1, ADM, WWC2, KIFC3, GULP1, RHBDL2, SLC12A8, ENO2, CC2D2A, COL25A1, ZNF385B, TSPAN12, LUZP1, WNT2B, DYNC1I1, MEGF8, FARP1, JAM2, LAMA3, NPTXR, NHSL1, GRB14, KAZN, SPRY4, FLRT2, PWWP2B, SATB2, PCDHB15, AFAP1L2, LOX, TGFB3, RHBDF1, MYO16, ZSWIM5, PCDHB16, SIX5, COL8A2, TBX3, FOXP2, COMP, KIF7, VSTM4, SAMD12, DNER, PTH1R, MSX1, AMT, TMEFF1, DOK5, SEMA3B, TSHZ3, SERPINH1, SMARCA1, GABRA3, HOXD4, C1QTNF1, BCAN, IGSF10, SCUBE3, RGS7BP, S1PR3, SYT6, PTPN13, ISM1, APLP1, MNMIP1, DPYD, PCDHGA11, PDGFD, RCN3, BMP2, CILP2, P3H3, ALDH1A3, MFAP2, ANKS6, PDGFRL, FKBP9, PRR15, PCDHGB5, IRX6, ADAMTS9, MTMR7, FAM149A, TM4SF1, PTPRG, SEMA7A, TRIL, USP53, CLEC11A, C1QTNF7, ITGA11, CHIC1, MICB, ADAMTS12, SLC2A10, PLAGL1, TSPAN18, CGNL1, PLEKHH2, PCDHB11, PCDHB14, EPHA4, SOCS2, ZNF354C, ADARB1, PMP22, FKBP10, BMP7, PCDHGA4, CAPN6, OLFML3, NGEF, KCNK2, BGN, PDGFA, ANGPTL2, NBEA, SEMA6D, FNDC4, SERPINE1, SEMA4G, ZCCHC14, INSIG2, HAND2, SLIT3, PCDHGC5, CRACDL, EPS8L2, RHPN2, EDIL3, SNRPN, EVC, MAMDC2, ARFIP1, FSTL4, C11orf96, SEMA4C, EFNA2, TSPAN11, SLITRK6, ARHGEF28, PALM2AKAP2, LURAP1L, LDB2, MYO1B, LTBP1, JAM3, RFTN2, PCSK5, ADAMTS15, GJC1, TMEM119, UST, PCDHGA7, EFEMP2, EPB41L4A, PCDH18, TSHZ2, GJA1, ANTXR1, MKX, DKK1, FGD5, LIMCH1, PCDHB5, CPT1C, KCNH1, PDZD2, HEY1, CREB5, AHNAK2, PCDHGC3, ARHGEF26, WNT16, LRRC17, CYS1, PCDHGB1, ARL4D, COL6A3, PCDHGA12, GLIS2, HTRA3, PCDHGA6, KAZALD1, ITGB8, PCDH12, FBN2, CTHRC1, EPAS1, MAP3K12, COL4A1, OSR1, CSRNP3, NPDC1, UNC13B, ZNF205, SHANK1, GGT7, PCGF2, COL18A1, PCOLCE, CNTNAP1, RBMS3, SUSD5, BGLAP, FARP2, NOS3, NLGN1, CA12, BCL6B, RNF182, RHOBTB1, LOXL2, ROBO2, FAP, INSC, TMEM132A, ADAMTS4, MGP, BOC, CDKN1A, MAGI1, GXYLT2, PCDHGA9, FAM78B, ZNF423, PTPRF, HEY2, OR51E1, AUTS2, HOMER2, PRKD1, PALD1, FKBP7, FRMD6, NBL1, TNN, TMOD2, PLXNA3, TMEM47, DAAM2, FLT1, STMN2, HOXB3, CADM1, CDH11, NAB2, SCUBE1, PRDM5, STARD13, CLSTN1, HTRA1, TMEM200B, SOX18, LNX1, NEO1, ARPIN, IGSF3, ETV1, FKBP14, COL11A1, SEMA3E, HUNK, MAGED1, KIAA1549, ARHGAP42, TANC1, HMCN1, LUM, DLL4, KIAA1614, FAXC, LIN7A, SFRP2, ZIC3, SYT12, FLVCR2, SEMA3D, SERPINF1, WWTR1, FNDC1, EFNA4, KCNE4, PCDHGB6, POFUT3, P4HA3, HES1, GPRC5A, TIMP1, GRB10, NRIP2, ARHGEF15, FSCN1, TTC9, KIFC2, LINGO1, ACTA2, SHE, IL17RD, PLS3, DCLK1, NOTUM, ITGA10, SGMS2, LPAR1, SOWAHB, ANKRD29, PTPRS, CAV1, SLC13A5, GPR153, FGD1, SLC1A4, P4HA1, MMP23B, TYRO3, C12orf56, COL1A1, TAFA5, CDO1, CEP112, RERG, GPX7, LRP5, COL5A1, BICC1, ZNF618, EFNA3, SPSB1, MAFF, CYP26B1, CRIM1, CAV2, INTU, HOXB2, TRIM46, PRKG2, MT3, KIAA1671, OSTN, SHROOM1, VDR, SLC39A13, ADAMTS2, PLEKHA5, ENTPD3, CGREF1, CNOT12, YAP1, COL27A1, GRIK2, IFT81, MYO1E, B4GALT2, SH3D19, DCHS2, PDGFRA, GALNT5, MMP16, FZD3, EFR3B, P4HA2, ASPN, IGF2, SHOX2, PCDHB7, PDE1A, SPON1, MAP1B, CP, SRGAP1, NDRG4, NDNF, FGFR1, FAT4, P3H1, FIGNL2, IL17RC, FGF1, TEAD3, S100B, PRRX1, COX4I2, TMEM100, FGF11, COPZ2, SOX13, CCN1, CDC42EP1, GJA3, POSTN, PTGES3L, SAMD5, LOXL4, PRRG3, ARHGEF5, FZD6, ATP9A, ARHGEF25, FZD8, SYBU, TGFB2, KANK2, P4HTM, DNAL1, ADAMTS18, CFAP70, CNRIP1, YES1, ARHGEF19, JAG1, SYDE1, FAM114A1, ITGA3, F3, FBLN7, KANK1, PLOD2, NOG, EFNB2, SEMA5A, CEMIP, GPER1, SDC3, PDGFRB, EFNB1, SHROOM3, PPFIBP2, EGR1, INHA, CDK14, SYT9, SLC9B2, CCN2, KCNT2, CREB3L1, EMCN, HOXC5, HOXA10, PCSK6, BNC2, RHOC, CPED1, FIBIN, IGFBP3, CRTAP, PTPRM, C1orf115, SETBP1, SERTAD4, SALL2, LGR4, SLIT2, TG, PPP4R4, NRP2, PCDHGC4, GPX3, FAM13C, UBTD2, THBS3, MECOM, AIF1L, FRK, PCDHGA1, SLC35F5, GPX8, MAB21L2, PCDHGA10, OGN, IRX5, DLX6, IRS1, PGF, RARRES1, ZNF521, ZNF25, EPHB4, SASH1, DLC1, SLC22A17, LPAR3, GAS1, FNDC3B, LIX1L, PTPRB, PCDHGB7, CCDC170, SRPX2, RGS5, ROR2, COL15A1, FOXC2, FIGN, COL1A2, BMP4, EBF2, PTGFRN, MAGEH1, GPC3, NMNAT2, ARNT2, ZFR2, C16orf89, ACVR1, ENOX1, PRRT1, LAMC1, GLI3, CPE, SH3RF3, PRTG, PARD6G, PTPRZ1, COL5A2, MAP1A, IGSF1, BTBD3, EPN2, NKD2, SH3PXD2A, C1QTNF5, GABRE, PMEPA1, EFS, COL8A1, LRIG3, SCARF2, MMP13, HSPG2, PLEKHA4, NDRG1, NFIB, CD109, PCDHGA5, EPHB3, TEAD2, ZC3H12B, MEOX1, IRX3, SDK2, DDR2, TEAD4, CNN3, SLC39A14, LZTS2, FOXC1, HIVEP3, CDH2, LDLRAD4, SCRN1, CLIP3, ADAMTS17, ID3, MXRA8, FEZ1, TMEM44, DSEL, PRMT8, B3GNT9, MTMR11, BMP1, ELN, LTBP3, CACNA2D3, MID2, SPIN4, DOCK6, ALDH1L2, CYBRD1, DPYSL3, GREB1L, SNX7, APBB2, SLC38A11, BAIAP2L2, TNFRSF11B, KANK3, TAGLN, ZNF827, COL12A1, SEMA3F, SEPTIN4, SMAD6, TNFRSF19, IBSP, NAV3, SLC6A15, P3H4, EFNA1, PLA2R1, AOC3, STC1, COL13A1, PLA2G5, DOCK9, GPR88, TBX2, INHBB, GLT8D2, ASAP3, LAMA4, NGF, SPOCK2, ENPP2, SSUH2, EMP2, EPHA3, GLI1, RAPH1, RAB15, CAMK2N1, COLGALT2, FBLN1, TMEM151A, FAM167A, CCN4, PLEKHG6, MPZ, HSPA12A, SH3BP4, ADAMTS14, PCDH7, FAM107A, MAGI2, CD276, MSI1, RASGRF1, COL6A2, BEGAIN, HOXA9, PCDHGA3, PTPN14, KANK4, CACNA1A, COL6A1, METRNL, GABRB2, NXPH3, SOX9, ACAN, MRGPRF, PTK7, BAMBI, RIN1, EPHA2, MAP4K3, PYCR1, ZFP37, GNAI1, B4GALNT3, DNM1, TCF7L1, EFNA5, ASIC3, NRBP2, FAM171B, RNF152, RAPGEF4, NPNT, CCDC3, IER5L, PLEKHA6, GNAO1, ROR1, ID1, TBX18, FBLN2, HECW2, LIF, MALL, SKIDA1, ZNF462, MST1R, PTPRK, SPARC, UNC5B, C1QTNF6, RYK, CADPS2, COLEC12, GNG4, HSPA1A, CACNA1C, RASSF9, PITPNM3, PCDHGA8, EGR2, THBS2, PCDHB6, CHSY3, MEGF6, PHLDB2, PHLDA1, ARHGEF17, PIEZO2, BCAR3, LOXL1, SERPINB8, MMP2, MTSS2, ENPP1, TANC2, PORCN, FJX1, KCNK3, DLX5, AMOTL2, PPFIBP1, GDF10, BMP3, EXPH5, IFT43, CDC50B, PLAT, LPIN3, PLCE1, EMP1, ROBO1, GPR173, DCN, SDC2, CTSK, DUSP14, PHEX, PTK2, CCDC159, OSBPL5, WNT10B, ENPP6, PLXNA2, LOXL3, NUMBL, FAT3, CTTNBP2, FAM20A, TSKU, ANO1, PCDHGA2, SULF1, SNCAIP, GDF7, SLC12A4, DZIP1L, MTCL1, SCN2A, CSPG4, PARVA, SEC16B, PDPN, SLC6A7, CMTM4, COL11A2, TWIST1, CPZ, CKB, ASPHD2, HSPA12B, RASAL2, GLI2, ANGPT2, PCDHGB4, CHAD, PDE7B, PLEKHG4, APBB1, CYGB, SPP1, ECM2, CYB561, HOXC4, COL23A1, EMILIN3, ANKRD6, OLFML2A, SLC4A3, SCARA3, PDGFC, TIAM2, ITGBL1, SP6, CACNB3, PRSS53, PREX2, EVC2, LMO7, PCDHGB2, EGR3, EPCAM, PCDH17, FAM20C, SYTL2, CCDC80, DIXDC1, TMIE, FAM171A2, PKD2, TLE2, FRMD3, LRRN1, CHN1, WTIP, EBF4, RAB34, SCUBE2, PTN, BCAR1, MYH11, FCRL2, STOX2, SNAI1, ITGB4, RBFOX2, WSCD1, CLMP, TMTC2, LRRC15, PCDHB10, NTN1, PACSIN1, DACT3, TUBG2, VPS37D, ANXA8L1, TCAF1, KCNK1, PCDH1, FOXS1, SOX7, FBXL16, ISLR, HTR7, IRF2BPL, PER3, TNS2, NOX4, COL4A2, HOXA2, ETV4, TIMP2, NR4A2, SMPD3, NFATC4, MCC, FMOD, ABI3BP, CDR2L, ZBTB7C, CEP170B, RASL12, ADAM12, ARHGEF10, SLC36A2, GALR2, DBN1, UBE2E2, SH3PXD2B, LARP6, PLK2, FGFR3, STC2, FAM135A, KIF6, DLL1, HHIPL1, NUPR1, SORCS2, PRRX2, PODXL, DCHS1, AJUBA, COL3A1, GRIN2D, ZFHX4, ENAH, PXDN, PLEKHG5, PAMR1, TUBB3, NPR2, LRP4, FAT1, ALPL, WNT5A, RAI14, MMP14, TPBG, USP35, LIPC, SLC2A13, APLN, KDELR3, COL2A1, OMD, KIAA1755, TAMALIN, PLXNB1, GRM4, TNC, MUC1, FZD2, VASN, RAMP2, UNC5C, IQSEC2, CHRD, PIANP, PTGIS, PLCD1, ZNF532, LGR6, LIFR, RANBP3L, DCBLD2, CHPF, CSDC2, MACROH2A2, RTP3, C17orf58, FGF9, TMEM45A, VCAN

Column: Table_2.xlsx-C_Signature_genes_not_expressed-Unnamed_0
Genes (67): TUBB6, SOST, WIF1, PAK3, FGFR2, PCDH19, APLNR, SLC6A2, RTN4RL1, KIF26A, PGBD5, GJA5, SOX17, SEMA3G, NTRK2, RHOD, SLC8A3, CREB3L3, IHH, MATN4, MGAT3, MPPED2, KCNJ11, FABP7, MEPE, FAM110D, CHMP4C, SLC9A2, WNT1, UBE2QL1, GJA4, ACKR3, MDFI, LAMC3, ADAMTS8, GNG8, DMP1, CDH5, NOVA2, OXCT2, RAMP3, RAP1GAP, UPP2, WSCD2, CYYR1, C3orf70, PRSS35, CD200, MEGF10, CDH15, FXYD6, IFITM5, ZNF334, CABP1, CHST8, ALX4, SACK1H, ADAMTSL2, TGFA, ST8SIA2, PTPRD, NYAP2, PPIC, PCDHAC2, PANX3, CNR1, CA8

Column: Table_3.xlsx-Suppl_table_3B-Unnamed_5
Genes (43): TNFRSF1A, PTGER4, PIEZO1, MMP14, SUN1, LMNA, PTCH1, GSK3B, MAPK8, MYD88, IGF2, BAD, ETS1, CTSB, MEIS2, ENG, THBS1, KCNA1, TNFRSF10B, MAPK3, F3, ITGB1, HDAC4, BCL10, PLEC, SERPINE2, IRF1, CXCL12, PSPH, LTBR, BAG3, JUNB, EIF2AK2, FADD, JUN, PKD1, MTPN, COL1A1, TGFB1, GADD45A, SLC9A1, PPARG, SMPD2

Column: Table_3.xlsx-Suppl_table_3B-Unnamed_9
Genes (22): MAP3K1, SOX9, ITGB3, ITGA2, TTN, COL3A1, BAK1, SLC38A2, GJA1, MAP3K2, POSTN, CHI3L1, TIMP3, CASP8AP2, CHEK1, DCN, TNC, BMP4, SCN1A, ETV1, PTK2B, CASP8

Column: Table_3.xlsx-Suppl_table_3C-Unnamed_5
Genes (41): CXCL12, ZFHX2, PPFIA3, NR2F6, CAPN2, NIPSNAP1, PRKAR1B, GRIK2, RAB4A, KCNA1, MAPK3, UCHL1, FLOT1, SLC9A1, GRK2, FUS, THBS1, TSPO, APP, FLOT2, EDN1, STXBP1, NHERF2, ANO1, NMU, GIT2, ADRB2, ARRB2, MC1R, VAMP2, STX1A, MGLL, NHERF1, GIPC1, GSK3B, P2RX4, PRNP, CALM3, SLC1A1, F2R, PTGES3

Column: Table_3.xlsx-Suppl_table_3C-Unnamed_9
Genes (21): IL1RN, ITGA2, SLC38A2, ATPSCKMT, NPY1R, CTSS, BDKRB2, CDK5, FMR1, EDNRB, PTGS1, PTK2B, OPHN1, NEDD4, IL10, POMK, IL1R1, PTGES, KCNJ10, SCN1A, GRIA3

Column: Table_3.xlsx-Suppl_table_3D-Unnamed_5
Genes (47): OSR1, PAM16, TXLNG, FAM20C, MAPK3, ISG15, SUN1, SIX2, PHOSPHO1, SUCO, DHRS3, MATN1, CYP27B1, IGF2, NCDN, LTBP3, ATP6AP1, TRPM4, EXT2, TMEM119, CSK, DKK1, GDF5, ATP6V1B1, TGFB1, GREM1, OSTF1, TNFAIP3, GPM6B, MDK, ADRB2, BGLAP, TCIRG1, TFAP2A, EGR2, WNT16, FOXC2, MINPP1, LRP5, RAB7A, PTGER4, ATP2B1, OSR2, UBASH3B, PDLIM7, RXRA, NOTCH1

Column: Table_3.xlsx-Suppl_table_3D-Unnamed_9
Genes (31): TFRC, MGP, INTU, TPP1, COL5A2, NBR1, ATP6V0A4, DDR2, IFITM1, ZMPSTE24, RUNX2, WNT5A, S1PR1, IL7, SOX9, ECM1, RBPJ, SFRP1, CTSK, PLA2G4A, ACVR2A, ZNF675, GJA1, EIF2AK3, TGFB3, BMP4, ACP5, SPARC, PTK2B, RAB3D, BMPR1B

Column: Table_3.xlsx-Suppl_table_3E-Unnamed_5
Genes (67): MYD88, NRROS, HDAC5, RXRA, MAP2K3, S1PR3, TNFRSF14, TICAM2, GPR68, TPST1, THBS1, TNIP1, NFKB2, ZNF580, TOLLIP, TNIP2, PXK, MGLL, RELA, IL34, RIPK2, CAMK4, PTX3, RPS6KA4, TICAM1, TNFRSF25, RELB, PTGER2, TNFAIP3, ITGB2, PYCARD, REL, CXCL1, IKBKB, CHST2, NOD1, CXCL6, SEMA7A, NFKBID, GGT5, IKBKG, RPS6KA5, LTB4R, PTGIR, PTGFR, THEMIS2, MIF, TNFRSF1A, C5AR2, TUSC2, RELT, PLAA, CXCL2, TGFB1, F2R, SDC1, HDAC4, IL17B, HNRNPA0, GSDMD, TBXA2R, TNFRSF10B, CXCL3, LTBR, IL15, GPER1, SPHK1

Column: Table_3.xlsx-Suppl_table_3E-Unnamed_9
Genes (31): BMPR1B, AIMP1, BDKRB2, IL10, HYAL3, CDO1, CASP4, CD27, ITCH, TNFAIP6, TBK1, CCL26, PTGS1, PARP4, GJA1, SP100, IL24, PTGES, TLR6, VCAM1, HRH1, NUPR1, ECM1, IL19, ABCF1, NFRKB, IFI16, CXCR6, NFX1, POLB, LTA4H

Column: Table_4.xlsx-A_OBCD_phenotype-Unnamed_1
Genes (25): DAAM2, DACT3, STARD13, LAMC3, KAZN, LTBP1, SPNS2, LDLRAD4, CDK14, CRIM1, PLXNA2, BGN, PTPRD, ARL4D, AUTS2, SKIDA1, CADM1, CC2D2A, PLS3, ANXA8L1, TEAD3, ZCCHC14, CTTNBP2, MATN4, MTSS2

Column: Table_4.xlsx-A_OBCD_phenotype-Unnamed_2
Genes (24): CRIM1, KAZN, SPNS2, LTBP1, CTTNBP2, LDLRAD4, DAAM2, PTPRD, SKIDA1, MTSS2, STARD13, CADM1, DACT3, PLS3, ARL4D, CC2D2A, CDK14, ANXA8L1, AUTS2, LAMC3, ZCCHC14, BGN, MATN4, TEAD3

Column: Table_4.xlsx-B_MGI_phenotype-Unnamed_1
Genes (211): CLEC11A, TNFRSF11B, EBF2, CTHRC1, THBS3, NOG, PLK2, COL12A1, CHAD, AFAP1L2, FAM20A, CREB3L1, EGR1, LOXL3, BNC2, BGN, SCUBE1, PRRX1, SH3PXD2B, SOST, COL6A3, ISLR, MEOX1, COL2A1, WNT5B, PORCN, BOC, ZNF521, SMPD3, ADGRD1, ALX4, FAT4, ID1, ITGA10, PCGF2, MMP13, MSI1, PDGFC, PLS3, LIFR, EFNB2, DDR2, DAAM2, TMEM119, FGFR1, SHROOM3, CHN1, PCSK5, HHIPL1, MGP, LRP4, DLX5, DLX6, ALPL, GRIN2D, THBS2, BMP3, CAV1, P3H1, GJA1, SERPINF1, MMP2, SULF1, DCN, MSX1, CCN2, KIF7, COL1A1, GLI2, RHBDF1, IGFBP3, COL18A1, ENOX1, WWTR1, IGF2, TMEM132A, TWIST1, SP6, DCHS1, FBLN1, IFITM5, P4HA1, ARL4D, SOCS2, INTU, FGFR3, FKBP10, LIF, PHEX, HAND2, ACVR1, WNT1, ITGA11, MAP1A, FOXC2, SCARF2, PDGFRA, ENPP1, TBX3, WNT16, IRS1, SP7, HOXA9, IBSP, SLC39A14, BMP1, HIVEP3, PLAGL1, EGR2, VDR, FNDC3B, NPR2, DMP1, CYP26B1, FIGN, FAM20C, POSTN, SCUBE2, HTRA1, DBN1, SPNS2, LTBP1, SATB2, FCRL2, LPAR1, COMP, SPP1, TIMP1, JAM2, COL5A2, FOXC1, SHOX2, HOXC4, DLL1, PCOLCE, COL1A2, IHH, GAS1, CTTNBP2, MEGF8, TGFB2, SH3PXD2A, SKIDA1, EVC2, LRP5, COL27A1, WNT5A, PRKG2, EFNB1, SLC39A13, ADGRF5, MMP14, MFAP2, P3H4, ALDH1A3, FMOD, SPON1, GLT8D2, SOX9, CYB561, BMP4, CDO1, PCDH18, CACNA1A, PRDM5, JAM3, GPER1, EVC, GNAO1, RYK, SFRP2, HOXA10, NOS3, ACAN, HSPG2, ANTXR1, LUM, GPC3, MKX, SCUBE3, BGLAP, COL11A2, COL11A1, FGF9, BMP7, SPARC, PTK2, FGFR2, HOXB2, MDFI, GLI3, PTH1R, MEPE, CHPF, DKK1, TBX18, ZIC3, LTBP3, MMP16, FBN2, CTSK, CNR1, NAB2, CHRD, TGFB3, CRTAP, HOXA2, ROR2, SEMA3F, FARP2, CRIM1

Column: Table_4.xlsx-B_MGI_phenotype-Unnamed_2
Genes (209): COL2A1, IGFBP3, HOXA2, LRP5, ISLR, CRTAP, ADGRF5, NAB2, MSX1, WNT5A, MEGF8, CCN2, SCUBE2, CREB3L1, ALPL, SP6, DMP1, THBS2, EVC, TGFB3, ALX4, BNC2, MMP16, GPER1, TNFRSF11B, FARP2, HOXA9, PORCN, BMP7, WNT16, BMP3, NPR2, HTRA1, TBX3, CACNA1A, DCHS1, MDFI, IBSP, LIFR, ALDH1A3, LTBP3, DLX6, WNT5B, JAM3, ROR2, MEPE, COMP, NOS3, CTTNBP2, HSPG2, CHRD, COL12A1, POSTN, GRIN2D, CAV1, SATB2, HOXC4, MKX, COL5A2, BGLAP, GPC3, DLL1, FAM20A, DAAM2, EGR1, PCSK5, NOG, CYP26B1, MMP14, TMEM132A, HOXB2, FGFR3, FOXC2, CHN1, BMP1, PRDM5, RYK, COL1A1, PTK2, EVC2, AFAP1L2, DCN, GLI3, SERPINF1, SOST, GLI2, PCDH18, DKK1, EFNB1, CLEC11A, WWTR1, FMOD, WNT1, FAT4, PLAGL1, HIVEP3, SLC39A14, LTBP1, TGFB2, ITGA10, SMPD3, FIGN, MAP1A, PCOLCE, DLX5, ENPP1, TBX18, TWIST1, ACVR1, GLT8D2, P3H1, GNAO1, CRIM1, JAM2, SFRP2, VDR, FCRL2, EBF2, MMP13, INTU, SOX9, CHPF, MSI1, ARL4D, COL11A2, EFNB2, PDGFRA, LRP4, ZIC3, BOC, SCARF2, IGF2, CNR1, SCUBE3, GAS1, RHBDF1, MFAP2, TIMP1, TMEM119, ITGA11, HHIPL1, FGFR1, THBS3, SH3PXD2B, SOCS2, BGN, SHROOM3, FAM20C, LOXL3, FGFR2, PHEX, PRRX1, LUM, COL11A1, FBLN1, FGF9, HAND2, PRKG2, COL1A2, ID1, SULF1, PLS3, SPON1, ENOX1, COL6A3, CTHRC1, PDGFC, SPARC, MEOX1, SCUBE1, KIF7, ANTXR1, ZNF521, FBN2, SEMA3F, DDR2, CYB561, P3H4, FKBP10, CTSK, LPAR1, HOXA10, PLK2, BMP4, CHAD, COL27A1, DBN1, PCGF2, SHOX2, MMP2, P4HA1, LIF, MGP, IHH, CDO1, FNDC3B, FOXC1, SKIDA1, IRS1, ADGRD1, EGR2, SLC39A13, PTH1R, SH3PXD2A, GJA1, SPP1, COL18A1, IFITM5, ACAN

Column: Table_4.xlsx-C_BML_hub_genes-Unnamed_0
Genes (73): PCOLCE2, IL11, BMP1, FBN1, PCOLCE, PLOD1, TUBB3, CA4, ALPL, PPEF1, FMOD, RCN3, ELFN1, VCAN, SEZ6L2, MMP13, PYCR1, COL6A2, LOXL2, ALX4, LRRC15, CCKAR, PTK7, SCX, PLOD2, NOTUM, SULF1, STMN2, POPDC3, SLN, MATN4, SDC2, C1QTNF2, P3H1, COL6A1, SCNN1B, LCTL, FKBP10, EXTL2, ID1, WNT5A, FHL2, RBP4, FZD1, CD276, BPIFB4, PPP1R14C, PLPPR3, FN1, CLMP, SLC7A10, SPOCD1, CRLF1, RAC3, MAGED4B, OMD, CDK2AP1, TMEM263, COL5A1, CREB3L1, COL10A1, PBK, CNMD, HHIPL1, THY1, CX3CL1, CRABP2, NGEF, FSTL1, ARSI, C1QTNF5, WNT7B, SERPINH1

Column: Table_4.xlsx-C_BML_hub_genes-Unnamed_1
Genes (72): CA4, TUBB3, COL10A1, MMP13, SLC7A10, SULF1, RCN3, ARSI, WNT7B, TMEM263, ELFN1, COL6A1, SEZ6L2, STMN2, PTK7, PCOLCE, COL6A2, SLN, POPDC3, RAC3, LRRC15, NOTUM, CRABP2, LOXL2, CREB3L1, ALPL, SPOCD1, CD276, SERPINH1, FZD1, COL5A1, FKBP10, PPP1R14C, WNT5A, PLPPR3, PLOD2, PLOD1, MAGED4B, SDC2, FMOD, FSTL1, ALX4, OMD, MATN4, C1QTNF5, CX3CL1, CNMD, PBK, NGEF, BMP1, PYCR1, CLMP, CRLF1, RBP4, BPIFB4, PPEF1, VCAN, FN1, IL11, HHIPL1, C1QTNF2, CDK2AP1, FBN1, EXTL2, CCKAR, SCNN1B, P3H1, SCX, THY1, LCTL, PCOLCE2, FHL2

Column: Table_5.xlsx-C_OMIM_OA_and_BONE-Unnamed_4
Genes (67): COMP, UQCC1, ESR2, ANKH, CDH11, COL11A2, CIP2A, HSPG2, COL5A1, CANT1, IL17A, CLCN7, ESR1, PTGS2, CASR, COL2A1, CCL2, GDF5, MMP13, TRPS1, CX3CR1, FRZB, COL1A2, COL10A1, CXCL12, IHH, EPAS1, MATN3, FLNA, ACAN, ATP7B, DKK1, UFSP2, IL2RG, C1R, TRAPPC2, ZNF687, COL9A3, COL1A1, MEFV, COL11A1, VDR, IL2RB, LEP, CHST11, SMAD3, SLC26A2, KIF22, LTBP3, SMAD2, FN1, COL9A1, PRG4, PHEX, ITGA1, CTSK, TRPV4, ADAM17, TP53, ASPN, CCN6, CYTL1, MYDGF, RORA, AEBP1, AR, TGFBR1

Column: Table_5.xlsx-A_GWAS-Unnamed_1
Genes (76): MEGF8, ALDH1A2, IARS2, ENHO, TACC3, FGFR3, FGF18, MTMR2, FBN2, PFKM, USP8, HMOX2, SMO, CHST3, HFE, NOS3, PIK3R1, MAP2K1, RPGRIP1L, TNC, RNF144B, IDUA, PTCH1, FTO, MYO6, ERG, SF3B4, GDF5, COL2A1, IGF1R, NR3C1, CREBBP, CUX1, ERF, WNT10B, WNT1, CYP19A1, IL11, SMAD3, SNAP47, TGFB1, SPTBN4, PRKAR1A, MAP2K6, SH3PXD2B, SMARCA4, LTBP3, VGLL4, TEAD1, SERPINF1, ILF3, CHRM2, TRIOBP, APOE, TBX4, PTHLH, CLIC5, VDR, LTBP1, NOG, TGFA, COL27A1, TLR4, CTSK, TSKU, KCNJ6, MGP, LMX1B, TSEN15, WWP2, TNFSF11, COL11A1, RUNX2, BHLHA9, HCRTR2, TWIST1

Column: Table_5.xlsx-B_Monogenic_bone_disease-Unnamed_0
Genes (17): SMAD3, DIABLO, CRHR1, TNFSF15, FGFR3, MAPT, IL11, RNF135, CTSK, FGF18, TGFB1, COL11A1, DPEP1, COL27A1, TBX4, GDF5, TKT
